Paper: PMC13433254
Gene lists read by software from the paper's tables and supplementary files (Rummagene). Names were converted to human gene symbols, whatever the organism studied; row order is not kept.

Column: 41593_2026_2320_MOESM6_ESM.xlsx-DEgenes_OPC-gene
Genes (1220): DPYSL2, OSMR, THAP11, SERPINB6, SC5D, NEDD9, RAB27A, FBXL14, EZH2, WIPI1, MED19, TOX, FAM199X, PHLPP1, SHLD2, HDAC9, ADAMTS12, MACROD2, ATP9A, ANAPC4, RCAN2, MXRA5, WNT7B, CH25H, TRIM24, PDLIM4, AEBP1, CADM4, TMEM43, SYT11, GAP43, ST18, NPM1, LGALS3BP, TOX3, PBXIP1, SUMF1, CLDN12, CTSC, TEX14, LARP6, CALR, PAXBP1, RBP1, TIMP2, KCTD12, CCM2, PUS7, SOX2, ENDOV, AFF1, HIBCH, CD109, APBB1, ARL4C, ANOS1, MYO1C, IGDCC4, ADA, CWF19L2, DDOST, ITPRIPL2, FBN1, VCL, RPL9, PROX1, HSPG2, NUP85, CRABP1, NETO2, STARD3NL, CNIH2, KCNH8, GDAP1L1, DAD1, HHIP, MARVELD1, ACVR2B, XPR1, LRRTM4, RUNX1, YIF1A, IFITM1, EDIL3, FUT9, DRAXIN, PPRC1, DDX41, TMSB15A, ZC3H12C, TMEM64, MDFI, ROBO2, PPP2R2B, SHANK2, HLA-A, ZNF483, ADARB2, SETBP1, PRDX4, EPHB1, TSPO, MED17, ANKZF1, GTF3C3, ABAT, GEMIN5, CXXC4, RRS1, ODF2L, FAP, EVC, SFRP2, CASP6, RCOR2, SCN1A, SLCO5A1, MAN1B1, DEXI, CDR2, NLGN1, RARB, FBLIM1, SULF1, STK33, H2BC5, SEMA6D, FRAS1, THYN1, ALK, STRBP, HMOX1, ANK3, ME2, NFIX, CECR2, JOSD2, TET1, ADGRV1, MYH9, GPX7, APLP1, LRP4, ZNF280D, CYFIP2, PPIB, SLC16A2, PURG, TMEM41B, TES, TNFSF10, DDR1, TXNIP, HMGA1, PELI1, POU3F2, DENND11, USP6NL, IRF2, TSC22D3, TRIM2, TUBB6, FKBP4, CTNNA2, FAM219A, NOTCH1, WIPF1, ST8SIA1, PRKAA2, SLC25A23, NMNAT2, PCSK1N, POLR3H, EPHA4, HSP90AB1, MGAT1, RPS7, UROD, RRBP1, GRID2, AZIN1, GRIA4, RNFT2, DIPK2A, IRX2, ID2, GCLC, S100A11, CLN6, SRSF10, PKIA, MAN1A1, SPTBN2, SQSTM1, GLRX2, CNOT6, GKAP1, CD151, NRG3, HSPA8, HEXIM1, COL3A1, CRKL, DOK5, KIF1B, TMEM39B, IFRD1, PPP1R14C, CACYBP, VASP, ATP1B1, MYLIP, DLG2, CLVS1, LIN7C, LZTS1, BICC1, PRRX2, RND2, ADAMTS6, COL6A3, CSKMT, MRPS6, SCG3, NQO1, KLHL1, CAV1, PDLIM7, COLEC12, CCDC117, ATE1, PFN1, RRAGD, FXYD7, TST, VCAN, RAB32, NELL2, PTGES3, NCAPG, TIPE3, C1S, PHF6, CEMIP2, CFH, EML4, SPINDOC, PTPRZ1, LMF2, NBEA, FKBP7, B2M, LYRM1, PLAU, ETHE1, HDAC4, ALDOA, PPM1B, GLUL, GFUS, APCDD1, COL5A3, KLHL28, SCO2, NCOA3, BTG1, MTHFD1, NEK7, PIR, PBX3, PDGFRB, SORBS1, KIAA1217, CYP1B1, GRIN2B, EMP3, BEX1, MRS2, NRXN3, COL6A2, FKBP9, ST3GAL2, NUMBL, LAMB1, PHLDA3, STOML2, ZNF195, MCC, TENT4B, HDX, ASCL1, RRAS, ATRNL1, BET1L, FAM174C, TSKU, PRICKLE2, MYOF, PPM1D, SYN3, OARD1, NFIC, APIP, CREB3L1, ADGRL2, KHDRBS2, EHD2, HIP1, PLP2, COL5A2, HMCN1, PSRC1, RAB23, CDC42EP5, PDE4B, LLPH, PPID, ARHGAP10, ELAPOR2, TMEM178B, FXN, ARHGEF10, CSRNP3, MAPK10, MRPL34, SLC35F1, DEDD2, TIGAR, DCN, COL18A1, EFCAB7, CAMTA2, FAM181A, RIC3, RER1, PDPR, LRRN3, TSPYL4, IGFBP7, FBXO30, ITGB3BP, CREBZF, TTF1, NUFIP2, GULP1, HSPA4L, NUDC, UBE4B, LMNA, TLE1, UBB, FASTKD4, SORCS2, ADIPOR1, PTPRS, TSPAN6, LMO3, GRIP1, LIMK2, PKNOX2, TSTD2, FRMD6, TNS1, UBN2, CXXC5, MTBP, DNAJC6, CXADR, SRGAP3, MAGEF1, TRPM7, FZD3, HEG1, GCLM, SOX3, MAP7, HES5, PPM1E, PREX2, MAFG, NKAIN4, PPM1L, TAFA2, CAVIN1, OGFOD3, NOVA1, PLPPR3, PITPNC1, CHRNA5, COL5A1, CDKN1A, GNG3, FSIP2, TRUB2, ZNF730, MIS12, ISOC2, OSBPL1A, BLTP3A, RHOBTB1, OSBPL5, RASA3, LGALS3, RTN3, CD63, ZNF711, SP100, SSPN, HAGH, RAF1, BABAM2, ELAVL2, PTPRN2, MAP2, NLGN4Y, POLR1E, PPM1K, PMEPA1, WASF2, IFI16, STMN4, PPP1R10, GSN, IER5, HS6ST3, UBE2D3, HECTD2, ABLIM1, FABP7, SLC25A32, CNTFR, CPEB4, FGF2, BCL7A, ANGPT1, HSPA1A, KLHL23, ATP5MC3, EPDR1, G6PD, SLC2A4RG, ORC4, CHSY3, NEDD4L, HLA-B, DDB2, FKBP10, TWIST1, TERF2IP, RGMA, DOCK3, SLAIN1, SBK1, PRMT8, GALNT7, ERC2, MXRA8, ANKS6, HSPE1, UBQLN1, LHFPL2, GLIS1, EEF1B2, YBX3, PEA15, SERPINF1, SLC25A29, MTMR7, LUM, GLIS2, H2AX, CDKN1B, LCORL, CELF2, ATPSCKMT, LARP4, PHC1, ARAP1, RNF217, VSNL1, PPP2CA, LRP2, DHTKD1, TRIM47, ITPR2, SPINK5, WWC1, ANKRD27, SRSF12, SEC24D, TWF2, KIF5C, VAMP3, MFAP2, HCN1, KLHL25, ADD2, ZNF219, RMI2, DENND2B, KCND3, MARK1, GSTK1, LOXL1, AKAP6, DLL3, RIMS1, EEF2K, C9orf72, LYPD1, ARPC1B, TTYH1, WDR26, IFITM2, CTSB, FKBP14, INTS13, OAT, RPL29, YWHAG, AJUBA, FLNA, ST13, EPHA3, PNMA1, KIAA2013, DLGAP1, EIF4E2, BAG3, ALDH1L2, RUNX2, ABTB2, NUAK1, RGCC, MB21D2, PAK3, VKORC1, PSMB8, RGS10, SARAF, ELOVL2, UNC5D, PRSS23, CAPN1, RBM20, PSMB9, GADD45A, TRIB3, ROR1, CD164, PRRX1, SELENOM, PLEKHA7, FAM184A, METTL21A, NUBP1, MAGI3, RPAIN, CDH4, RHBDD2, CHORDC1, TSEN15, RBM23, USP36, PTCH1, FMN2, TAPBP, CRTAP, NME1-NME2, PLEC, CRB1, TMEM109, ZSWIM5, FEZ1, VANGL2, ZNF138, CKS1B, FGFBP3, CDKN2AIP, PHF21B, SRI, GRK6, CYBC1, ARHGAP28, CAP2, UCP2, IQGAP1, IFITM3, FGD4, DNAJB6, CKS2, DAPK1, AAMP, RTN1, SEC31A, H2AC11, AK9, NRXN1, JAM3, SPAG16, ISLR, FGF14, CEP57, FBXO17, ZNF536, FOXB1, LIMCH1, PLXND1, RSRC2, OLFML2B, MVP, BCAR1, RHBDD3, MAPRE2, SEC11C, EXOC6, DAAM1, CHL1, ANKS1B, MYEF2, PHLDB2, APC2, SCN3A, NOS1AP, ABHD17B, STMN2, GDAP1, SDK2, UBE2B, EGFR, CLMP, DNAJB4, BAG2, EWSR1, HSPB1, KCTD10, INA, ITGA11, CRB2, CENPB, TRIM71, KRTCAP2, ITGB8, AHNAK, LRP1B, TM7SF2, SRRM4, PCDH17, EIF5, MSANTD4, MYT1L, TMEM47, TNFRSF10B, BMP7, STIM1, DAB2, STXBP5L, ADAM23, AHDC1, PLOD2, CCT4, MIMS1, NPAS3, EGR1, NCOA7, TAF7, PRICKLE1, JUNB, PAPSS2, MKRN3, TNS2, TNIP2, GBP1, BHLHE40, B3GAT1, DPYSL5, UBTD1, SGCD, FABP5, CXCR4, MYADM, P3H1, AHR, MAPK8IP1, NRARP, PDZRN3, CKB, ZNF783, PAX6, RNF2, PDP1, C1QBP, SORCS1, PRNP, KCNN3, PDE9A, EIF2S3, SCRG1, CDKN1C, LRRC7, VAMP2, PCDH9, TOB1, MRPL18, NAA16, ACOT7, RHOC, PRR5L, MAPRE1, TMEM177, MGAT4C, SPARC, ELK3, P4HA2, RAB3C, CLP1, ADGRG1, MYC, FHL3, HTRA1, ADNP2, SNRPN, TXNRD1, MTSS1, GPM6B, AFAP1, ARL14EP, FBXO16, NFASC, BCL11A, POGLUT1, PMAIP1, PIGT, FIGN, NME2, TMEM97, ARID3B, SHC1, DENND5B, HSPD1, HSPH1, ZBTB18, NRCAM, FAT4, CD248, CEP97, GREB1L, ATP1A3, MTHFD2L, PGM2L1, SELENOK, DCLK2, TGFB1I1, ZNF432, SOD1, PES1, SUGT1, METTL1, FAM169A, CDH11, FN1, CERCAM, ANXA6, ANKRD40, JUND, HS3ST4, DCC, TGFB1, DTX3L, PDE3B, PELO, TOP6BL, ST3GAL1, EMILIN1, STIP1, TBC1D9B, ZCCHC24, VWA1, MIF, NDUFA8, CRMP1, IKBIP, CFAP92, DAB1, CTDSP2, PGAP1, RAD51AP1, ZBTB10, ARMCX2, DDR2, DNAJB1, DHFR, KIAA1958, TNRC6C, CALU, CCP110, CTNNA3, GPBP1, ZNF74, LRRN1, CHSY1, BAALC, PTMA, HSPA6, H1-5, PLP1, DACH1, BMP1, BTG3, SNAI2, PLCH1, KRT10, PPME1, HLA-C, MSI2, CADM2, ARK2C, LAMA1, PEG10, NR2F6, CALD1, PPARD, SAMD4B, GPM6A, SNTG1, NANS, ALDH1B1, VEZF1, MED30, ST3GAL6, GLIPR1, TSC2, UNC79, PPIC, SYNDIG1, PDCD4, MINK1, BCL3, CTSA, GUK1, ZNF704, UBL3, LMAN2, PLCL1, XKR4, MTAP, LRIF1, ARF5, C3orf38, GGPS1, PTK7, ASRGL1, NCAM1, MKI67, CNTLN, USP49, PTOV1, TMED1, FHL2, NR3C1, ARHGEF40, TRAK2, SIAE, TNFRSF1A, CACNB2, RGMB, ADGRB3, RAB34, PLEKHG2, PREX1, PSMD9, AIG1, RAB39A, TSPAN11, GSTCD, NTRK2, PRTG, FAM181B, GLCCI1, SWI5, FUCA2, TNS3, TNFRSF19, AHSA1, UBL4A, NKAIN2, EIF2AK4, FAT3, RASSF2, FOSL2, BRSK2, CASP4, HSPA4, KLHL7, LOXL2, ATF3, TIGD5, TPST2, RRM2, SOX5, DPF1, DBF4, GNPNAT1, NNMT, TGFBI, FILIP1L, NDST4, TMTC1, LAMA4, NOD1, KIF21A, NCOR2, USP11, DIRAS2, ELMO1, ZNF440, LDB2, SLC1A2, HES6, UBC, TMEM14A, ROBO3, ANXA2, PTPRO, LAPTM4A, COL1A1, SNN, ALKBH2, AK3, SH3PXD2B, GPX8, FIBIN, ATXN1, OLFM2, CLK1, IL1R1, SLC9B2, TMEM45A, ZFAND2A, SOX11, MT-ND3, HRH1, E2F5, GRN, XRRA1, ERBB4, ACACA, CRYBG3, SSR4, ADPGK, SEZ6L2, NME4, FBLN2, FXYD6, CRY1, NAE1, PHYHIPL, GYPC, YPEL1, RAB8B, SORT1, PCSK5, ZFTA, B4GALT1, TCP1, THSD7A, CHD7, CRIP2, ANAPC13, EIF1B, BGN, OSTC, ARG2, KAT2B, PPFIBP1, LDHA, ZC3H6, SLC44A5, CCDC80, LTBP4, NEURL1B, SLC4A8, PAX7, ASAP2, COL4A1, PCLAF, ZNF24, POLD4, TRA2B, GLB1, NHSL2, TPD52, PCDH15, RGS7, BRD7, RSU1, ARHGEF3, CNR1, PTCHD4, CSTF3, DCX, CCDC8, ELAVL3, MXD1, MDM4, TAOK3, DDIT3, RALYL, RANGAP1, TRAM2, MED12L, S100A4, NQO2, HSP90AA1, GEMIN7, CCDC127, PPP1R14B, TMEM170B, TRIB2, CADPS, TOP2A, NUDT9, UBQLN2, PPP1R15A, AKT1S1, RBFA, TEX264, SDK1, FAM114A1, AKIRIN2, P3H4, PODXL2, NHERF2, GK5, PLS3, PPP2CB, GLT8D2, NEFM, TLE4, NPM3, MOB3B, SPRED2, ID3, COL6A1, NIT2, SLC25A4, NTN1, CROCC, JMJD6, DTX4, CENPV, PHLDB1, UPF3B, LRP10, ZSCAN18, PTPN23, SNCAIP, WDR43, CCDC85B, MMP2, CKAP4, GLDC, SAE1, RALB, ABHD3, BNC2, TPM4, MSI1, GPC2, EPB41L4A, HOMER1, DPP10, THY1, PIP4K2A, EVA1B, CUX2, COPZ2, ZNF738, HAS2, CYB5D2, CTNND2, CERS6, ZNF770, NOVA2, ADAM12, PAX3, LGALS1, ATP8A1, RFX4, MTUS1, S100A10, CENATAC, TMEM44, NDNF, MAP6, USPL1, FMC1, DENND5A, ARNT2, GREM1, UNC5B, ABCA1, RAB21, SALL1, PRKAR2B, CLU, RGS20, GNG4, TRIM36, GDI1, NR2F1, SP4, BTG2, POLG2, PPP1R1A, ACVR1, KIF26B, RPL22L1, NSG1, ADGRL3, GALNT10, DZIP1L, SERINC1, NAALAD2, TRADD, GASK1B, KIF5A, MAPK4, FUBP1, RNF144A, ILDR2, MCUB, DNAJB9, COL1A2, FSIP1, RDX, GXYLT2, KDM3B, RPL3, ADGRA2, TGFB3, ATCAY, RFC3, ABTB3, RND3, BAIAP2, HSPA1B, SMCO4, CLIC1, ROR2, RCN3, SOX21, EEF1A2, IL13RA1, IDH1, KIAA1549, ANP32B, OSER1, BCL2L14, FXR1, MSRB3, CCSER1, CPEB3, TPM2, KCNQ2, ITGB5, PLXNA2, ELOVL5, EFEMP2, SMOC1, SAMTOR, CNTNAP2, CHIC2, MIB1, IGDCC3, ARHGEF26, DMD, EDNRA, UBE2V1, NFKB1, CELSR2, SOCS2, FGF13, ADAMTS14, SULF2, MRPL41, DNAJA1, PPFIA2, AFDN, KIF1A, PPP1R9A, OTUD7A, AKIRIN1, NKAIN1, PCLO, MLLT11, MMP14, NRGN, SEMA5B, FXYD5, LRRC17, CDH20, SOCS3, C1orf21, TRIM16, CNKSR2, TGFBR2, TAGLN2, PCOLCE, CHST15, WDR5, PPP1R15B, CDC42SE1, ATP2C1, HOXA2, GABRB3, RABAC1, TAGLN3, RBFOX1, PFDN4

Column: 41593_2026_2320_MOESM6_ESM.xlsx-DEgenes_Neurons-gene
Genes (1207): RNF114, MARCKSL1, WWOX, JAM3, AVL9, CCND3, HOMER3, RAB4B, GLB1L3, NAA25, SOX4, SC5D, C1orf122, EIF2AK3, EEF2K, ZNF423, FILIP1, ISCA1, CCDC91, CLK1, TMEM117, NOP56, FAM186A, BCLAF1, MIEN1, PSENEN, TSTD2, AFDN, ARPC2, S100A11, TMSB15B, EXOSC3, GNG2, NDUFA2, PSMD14, EXOSC8, ABRACL, TUBB, MRPL18, ENC1, NFE2L2, KDM5B, PPP2R5B, TMPO, SYNC, SVBP, SGPL1, DSCAM, CTH, ME1, PRR4, CSDE1, CDC42BPA, PLPPR5, SF3B6, ACAT2, ZNF507, ODC1, HNRNPU, HSP90AB1, NDUFB2, GRIA2, TMSB4X, AKAP19, MEIS2, SQSTM1, OXSR1, CCNG2, CDH3, GRM7, SOCS2, EPHB1, IGF2R, SCG3, GADD45A, SRSF3, TMSB10, PDE3B, XKR4, TMEM259, ARLN, MAPK10, PDLIM7, LSM2, ANKRD37, TBL1X, FNBP1L, AZI2, C9orf153, ATG7, RCN1, MT-CO3, PTPN4, GCLC, XKR6, MARCKS, SNN, MEIS3, ILF2, RBKS, OSBPL6, DDX3X, GCLM, HNRNPH2, OSBPL3, PHAX, PLD3, KIAA1671, VPS53, CYRIB, RND3, UBL5, MPC2, PPM1K, ZC2HC1A, TOP2B, PSMD2, MSI2, SPP1, MYL6B, PAPPA2, H1-2, NDUFS5, ADAM9, AP2S1, TRAPPC4, CNMD, SNX3, MRPL20, SSTR2, EID1, UBR2, YWHAQ, HNRNPH1, PCDH17, CALM1, DNAJB6, RPS6KL1, CEBPB, SF3B5, FOXP1, GABARAPL1, NAA16, VKORC1, ATF4, CAPRIN1, GTF3C6, ATPSCKMT, ATP1B3, SPAST, ZNF83, CARS1, SLC7A11, RHOQ, GCFC2, POLR3E, DECR1, LDLR, ALDH1L2, GNAS, GOT1, MAP1B, PPFIA3, HTATSF1, CYP51A1, VDAC2, FTL, SCRT2, PLAC8L1, TXNIP, TSPYL4, ZNF233, IRF2BP2, TRIR, SLX9, CROCC, H2BC21, SKP1, PLOD1, FBLL1, UBE2QL1, CBX1, SKIL, TERF2IP, SLC1A5, ATXN7L3B, LRCH2, SBK1, FBXL14, CYBA, TRIB3, SHC4, SHOC1, PRKCSH, COX6B1, KLF13, MXD1, DNAI7, GNG5, EPC1, SAE1, EPS8L1, STAC3, TSC22D3, DHCR7, POP7, CLCN3, LZTS3, ELP4, PPP1R1A, G3BP2, CXCR4, HRAS, NOVA2, DNAJC8, C1QA, ENTPD4, FMN2, PSPH, ATR, CLCN7, SYCP2L, MDK, PRR12, BRK1, RBM27, FKBP4, FBXL18, NDUFB10, H2AC25, DYNLL1, DNAJA1, PCNX2, AK1, SAMD4B, AKR7A2, EPB41, SORBS1, SBNO1, OSBPL1A, BUD31, TUBE1, RASSF1, S100A6, ENGASE, ABCC5, XRCC5, NCKAP5, GKAP1, SYN3, CTSC, ST3GAL3, TALDO1, MORF4L1, SNRPG, LIN7C, RBM39, PSMD11, H1-10, MMP16, CEBPG, DYNLL2, UQCR10, ABHD3, SLC33A1, ST18, DNLZ, PAFAH1B3, POU3F3, MSMO1, RAB39B, PPP1CA, SRRM2, PEA15, HSPA4L, YTHDC2, SELENOT, HYAL2, ZBTB38, SLC9A9, TTC28, KLHL9, FJX1, SQLE, NRG3, CAMKK2, SKA2, TPTE2, SFMBT1, RAB39A, ABI2, ZNF286A, AP2M1, MAST4, TYROBP, RNASE1, MT-ATP6, DOCK4, MYL6, LURAP1L, ZFAND6, HSPE1, EIF2S2, ZDHHC3, HNRNPM, DNAJB2, CLDN12, SEC61B, BBX, CDC14B, CFAP43, DIRAS2, ACTR2, LRRTM2, ADGRB3, CNTNAP2, PBRM1, NDUFS7, NSG1, KLHL1, BAIAP2, BRI3, XPC, TUBB2B, SMARCA4, TLX1, GRIA4, DDIT3, NUFIP2, NHP2, LINGO1, STMN1, RBMX, NRG1, SNX25, C17orf67, FOCAD, TSG101, RSRC2, RRAGA, TAOK3, ZFHX3, BAG3, CRIP2, GATAD1, SHMT2, CEP57, MGAT4C, CRMP1, GSK3B, SPATS2L, ARL6IP5, SLIT3, MUC12, MAFB, NDUFB7, ANKRD11, HSPD1, L3MBTL1, PLPP3, SREBF2, ANP32B, SLC25A6, ATP6V1E2, JPT1, GAB1, SPARCL1, PARP8, GNAI3, CCDC47, CHAC1, LHFPL3, COX16, FADS1, CSTB, RPS10, LMX1B, ARPC3, CNR1, NSDHL, ZFP69B, ROBO4, HPRT1, H2AZ1, SOX11, ADGRL3, FAM149A, KCNA2, PPP1R14B, PACS1, ZFHX4, SCN3A, HERPUD1, TSACC, KIF3A, ELOC, PDE5A, H3-3B, TRIM66, COL1A2, RBAK-RBAKDN, UBXN2A, FGD6, TIMP3, TSPYL2, HMOX1, RGS2, NLGN1, COX8A, CKB, CDKN1A, TEAD1, ABCA1, DBN1, HAX1, ETFB, CCDC30, LARP4, AUTS2, MBNL2, ATP5MC2, SMARCA2, PJA2, MDM4, SRGAP1, COX7A2L, FASN, COA3, YWHAG, FGF2, DRAXIN, SRP14, C19orf12, C1QB, AKAP13, ATP5F1D, RAB2A, OST4, RTRAF, FNDC5, STK33, HVCN1, MOSPD3, CST3, ACSL3, C1QTNF7, NLRP1, ZDHHC18, PRDX1, HNRNPD, YBX1, ADH5, DAD1, DYNC1LI2, FMO5, LINGO2, HOXB3, ASIC1, BCO2, NOP58, STMN2, NARS1, TNRC6B, TIAM2, TRIM24, HP1BP3, AARS1, TSHZ2, CDKN1C, ABHD17A, APTX, TRAPPC1, CHST1, RBX1, LRRTM4, SMAD9, RANGAP1, UBE2D3, RPS6KA2, SCHIP1, HES6, PSMA7, TRA2B, ACTR3, PRKRIP1, TPM4, SMARCC1, KCNJ3, EFNA5, USPL1, H1-0, COX14, INA, NETO2, NR4A1, ARHGAP23, MAK, TSPAN18, TXNRD1, NDUFAB1, TENT4B, RANBP1, PTCHD4, ATXN1, ASCC1, SPRED2, DDX5, KAZALD1, RTL8A, EPB42, ZC3H6, STIP1, HSPB1, AFAP1, ATXN2L, SRRM4, EBP, LRFN4, NAP1L4, EWSR1, DHX9, SORCS1, ANXA7, SREBF1, PRELID1, ZCCHC2, IFRD1, RABGAP1L, LARP1, WDR1, INTU, ERC1, DYNLRB1, ATP5MG, PAK2, ST3GAL6, KCNQ1, GNAI1, LRP1B, SH2D3C, PPID, GPHRA, TMA7, BLTP3A, ARHGAP26, NPM1, MRPL51, NUCLEOLIN, ARG2, TRIO, HNRNPA3, CTNNA1, SRSF2, PACRG, CDH18, KGD4, FDFT1, ATP5PF, KIAA0319, KCTD16, PTGR1, BBLN, TMEM101, FAM219A, HSPA4, HMGN2, RHOA, PAM, ERP29, LDLRAD4, SOX5, SIK3, CRABP1, DUSP12, ZNF790, RAP2A, SPINDOC, PPDPF, MT-CYB, UBE2L3, MAP4K4, PPM1G, GNGT1, LAMTOR2, CHORDC1, ZFYVE9, YPEL4, S100A9, PFN1, ATP2B4, SSR4, OAZ2, CCDC124, DUSP3, EPS8, CXXC5, LRP1, COX7B, HSPH1, GPX1, SLC1A4, ZNF462, EHHADH, CACYBP, SNRNP35, STMN4, TP53INP2, DNAI4, PARD3, FILIP1L, SEC61G, ABCG1, LRRIQ1, ZCCHC17, UBASH3B, COXFA4, CTTNBP2NL, TENM3, GSPT2, GPT2, EBF3, HMGCS1, HNRNPR, PMAIP1, GLRX, EIF2AK1, GTF2I, SLC25A24, CLIC4, KDM1A, CTXN1, EIF1, EPRS1, TPM3, CNTN1, TMSB15A, PAPOLA, FAIM2, APC, DPY30, KLHL35, PHGDH, NREP, ZMAT2, ITGB3BP, RAMAC, TUBB2A, MT1X, H3-3A, PCK2, C1QL1, VAT1, FDPS, SRSF10, PTOV1, NMNAT3, ID2, MT-CO1, TNPO3, YWHAH, GPR180, MYL12A, S100A4, LSM3, BCL2, SETD4, H4C5, LRP2BP, CDK5R1, MGST3, KCNJ6, LZTS1, ZNF322, ITSN1, XRRA1, MEST, NDN, EFCAB7, HSPA9, METTL21A, ATRNL1, GABARAPL2, CAMTA1, HERC4, WARS1, RSL24D1, HSPA1A, AP1S1, ARL3, TUBA1B, MAFG, GTF3C3, SPEN, CCDC117, CCL13, NEFM, HRK, UNCX, DYNLT1, COL1A1, EYS, UBQLN1, GSTA4, DDIT4, CAPZB, MMP17, STARD4, CITED2, B2M, TET1, HMGCR, IARS1, UBE2S, CACNA1D, NEDD4, UBE2V1, EARS2, LARS1, ARRDC3, SH3GL2, HSP90AA1, NTNG1, ZNRF3, FABP5, RHBDD3, JMJD6, PSAP, EIF2AK2, CCDC167, TARS1, RSU1, AKIRIN2, MEX3A, PRKAB2, PNRC1, AZIN1, LETM2, CAP2, TOP1, HIBCH, PGM2L1, CWF19L2, DYNC1I1, BZW1, ENY2, VEGFA, RCN2, RNF5, ZCCHC8, SET, TXNDC17, KLRG1, SNF8, ADNP2, C12orf56, S100B, ITPKA, ADD2, UBR1, MIF, MAP2K6, PIK3R3, ELAVL3, MTHFD2, SAP30, GLCE, PLPPR3, PLEKHO1, MEX3B, EIF4EBP1, RAN, PRR14L, BANP, IDE, PIR, MAP2K3, CRYBG3, SERPINH1, TMEM267, NTAN1, TNFRSF10B, RNF145, NEBL, RTL8C, VPS35, NUP210L, TMEM14B, INAFM1, CD63, FKRP, UBE2M, CDKL3, KAZN, ULBP1, ACTB, NFAT5, BCAT1, PMEPA1, RALY, DHCR24, KLF7, SARAF, SCLT1, CHD3, COX6C, THRAP3, CYREN, ANAPC11, FOS, SUMO1, SMARCA5, COX5B, AP2A2, EIF4E2, RORA, MMADHC, NEUROD6, PCMT1, DHRS13, ATP6V1G1, UBTD2, EPS15, SLC7A1, HMGB3, MAT2A, HIP1R, PDHA1, ACVR2B, ERO1B, DISP3, NOPCHAP1, COX17, CCT6A, TMEM50A, RPL36A, HSPA8, MYL12B, TIMM44, TCTN1, UNC5B, CCDC85B, BEX3, DHX34, DACH1, ZFAND2A, YWHAE, MLF2, DOCK3, BEND6, GUK1, NUDT9, H2AC20, UBTF, GTF2A1, SFPQ, PRXL2A, TENM2, LAMTOR5, TMEM131L, PLEKHG1, CDC5L, SLC3A2, UNC79, AKR1C1, ZCCHC7, BAG2, CCT5, ALG5, TOP6BL, ANKRD50, DUSP8, YARS1, HIKESHI, CUTA, SHC3, NDUFA8, PI4K2B, PRNP, TMEM47, CFL1, XBP1, SUMO2, SELENOW, NEDD8, ST6GAL2, SCRT1, ASS1, ZNF706, PTPN12, SPRY4, DLL3, CRACD, AIMP1, CNOT6L, IDH1, BEST1, ZNF473, ATP5MC3, YWHAZ, ADAM29, HSPE1-MOB4, AKR1C2, CCT4, GFRA1, PRDX2, BEX4, FKBP2, STK38, UBC, DTD1, PRKAR2B, ZNF483, FAM89B, MAP2K5, TMEM178B, CDKN2D, SND1, RACGAP1, ZNF704, BCL11A, MT-ND6, INPP5B, NICOL1, GPBP1, HSPA1B, PRMT3, ARPC5, SPATA6, FAM110B, KRTCAP2, SERF2, SLC1A3, CSTF3, LRIF1, SH3BGRL3, GPCPD1, GPX4, UBR4, N4BP2L2, TAF1D, ATF3, CLASP2, MEGF9, MPDZ, RTN4, CYYR1, PCSK1N, MT-ND3, KCNT2, MOK, COX19, MORC4, EBF2, HMGN1, METTL9, SRSF9, FAM227A, UBE2E2, PSMD9, SERBP1, PZP, LAMTOR4, PYCR1, KLHL7, MAPT, CBFA2T2, DRAP1, CREB5, LSS, DDAH2, MAP2, CEP170, CLU, ASNS, ANAPC15, SOX12, TXN, XPOT, APP, CCT3, ZNF292, SCD, DTX4, MATCAP2, UBB, ZDHHC11, RBM23, PHLDA1, ZSWIM6, PLOD3, APOLD1, IER5L, H1-4, NDUFB11, AHSA1, PHACTR2, PALM, RANBP17, MRPL43, NECTIN1, SLC4A10, ARHGEF9, GOLGA8B, ATP5PB, SPX, COX5A, JADE1, HACD3, RIC3, GRB2, POMP, PTMS, CC2D2A, MAB21L1, TPP1, CBS, DBI, STK40, ELAPOR1, DGKE, ANXA5, LIMCH1, PPP1R15B, PSIP1, INSIG1, SLBP, GDF11, DUSP16, GTF2A2, NUDT6, SESN2, DNAJB4, ACTG1, MED10, HMGB1, CXADR, GIPC2, CYP39A1, NRGN, LARGE1, OAZ1, CARHSP1, COBL, CCDC127, MTHFD1L, LSAMP, FCER1G, PKNOX1, SAT2, ZNF738, SALL1, PDZRN4, SLC6A9, TMEM14A, AHI1, PTPN13, SAMD4A, RNF216, CALR, MT-ND4L, SRSF7, P4HA2, MAGED2, DSCAML1, FSTL4, WWC2, PAFAH1B2, XPNPEP3, BPGM, AEBP2, MEIS1, MFHAS1, DLGAP4, VDAC3, SLC38A1, STAG2, RNF169, GPHN, NUDC, ATP5F1E, HSPB8, EDF1, STX2, KATNAL2, BBC3, LBX1, A2M, KANSL1L, HOXB2, SAP18, CNIH2, CCDC28B, TTN, MBD6, PDZRN3, PKIB, SELENOH, PCMTD1, PALLD, SLC4A8, HNRNPAB, FAM184B, PRMT1, PTMA, IDI1, DNAJB1, JDP2, LDHA, DEDD2, AGBL3, ATF5, PEBP1, SUB1, HNRNPA1, NALF1, NMT1, MT-ND1, ANP32A, ACYP2, DIS3L2, EMC6, MVD, PHPT1, POLR2L, ECPAS, TBCB, PPIA, BCAP31, ACLY, DPYSL3, RUSC1, SLC7A5, EIF4G2, AFF2, TSPAN19, SMIM15, PGAP1, CSRP2, VSTM2L, DPYSL5, GRB10, ALKBH7, FSIP2, ATP2C1, TMEFF1, KDM4C, TCP1, SOD1, BASP1, IGDCC3, SACK1D, RGMB, TRPS1, SETD5, UBAP2L, TSPYL1, CLVS1, LSM14B, WDR47, SAMD11, MBOAT2, SETD7, PTGES3, NDUFS6, DLG2, ST7L, ATP5MC1, SRP9, LSM7, ME2, NEK11, UCP2, ADAM32, CCND2, DTNA, DDX46, SLC25A3, EIF5, MSANTD2, AIF1, CORO1C, ATP6V1F, ING4, MVK, FXR1, ARF5, MLLT11, COX7A2, CADM2, SUGT1, UBE2D2, TUBA1C, RBPJ, SCG2, PSAT1, TFRC, TAGLN3, FEZ1, PSMC2, LMAN2L, RHBDD2, ST13, TIMM8B, MEF2C, CCL2, ASB18, JUN

Column: 41593_2026_2320_MOESM6_ESM.xlsx-DEgenes_ImmNeurons-gene
Genes (650): ZNF536, H2AZ1, MORC4, TBL1X, H2AC25, ABHD3, PLD3, PMP22, RHBDD2, HSPA9, HSPD1, DNAJB6, GDI1, IDH1, SRSF6, ZNF652, H1-10, SRSF3, VCP, AKR7A2, CCND2, NEIL2, NFE2L2, MPDZ, CCDC127, DDX5, ODC1, RSU1, SLC6A8, GABARAPL2, TMTC1, NOP58, LSM7, HMGCR, COX6C, E2F1, SERPINH1, SERTAD1, ENGASE, PMAIP1, CAMK2G, BBC3, PYCR1, CORO1C, SLC7A5, TARS1, USP11, FOXP1, NDUFA8, H1-3, PSPH, POLR2L, POLR2F, TOP6BL, GTF3C3, LRP1, ANXA5, ADGRB3, RASSF9, COA3, NKD1, GCSH, RTN4, KPNB1, MAFG, CDK6, UBL5, LRP1B, ABCC5, TOMM22, ELP4, UBQLN1, HIKESHI, BANP, SPINDOC, PHGDH, TPD52L2, EBF3, LARP4, GTF3C6, SLC3A2, NCBP2AS2, IRF2BP2, MBNL2, RASSF1, NDUFA2, PPIA, DUSP3, CD63, PIR, ABCA1, USPL1, LAMTOR5, SCP2, ARHGEF26, AIF1, CNTN1, PRMT1, SLC22A23, SARAF, HSPA8, JPT1, HMOX1, BCAT1, CLNS1A, PRELID1, SH3BP4, TSEN34, LAPTM4B, EPS15, CCDC117, NCOA2, SIK3, MTHFD1L, EPRS1, SF3B5, CCT5, ARLN, ATP5MC3, YWHAQ, RTL8C, GCLM, CUTA, HIF1A, GKAP1, MRPS12, PTGR1, EIF4A2, FOS, NDUFAF8, HIBCH, TPP1, ATP5MC1, TRA2B, CCL13, CKB, TSHZ2, CACYBP, FAIM2, BLTP3A, FOXN2, MSMO1, MORF4L2, SREBF2, ASCL1, EIF5, HSPE1, HTATSF1, EWSR1, RANBP1, PRR12, TPM1, PFN1, PPFIA4, CFL1, TOX, PAPOLA, ATP6V1E2, MAT2A, MMAB, LRP2BP, TMSB10, DNAJB2, BCAP31, GRB10, TMEM47, SKP1, PSMB2, CLIC4, SVBP, TXNRD1, KLF13, UBB, UBE2E2, EIF4EBP1, HMGA2, TBL1Y, PGRMC1, SELENOW, GCLC, TTYH1, SLC7A11, RCL1, TSLIG3A, SLC1A3, NCOA1, NDUFS6, ZFAND2A, TUBA1B, SLC7A1, PELI1, HRK, NR4A1, HSPH1, ALYREF, MTHFD1, SFPQ, SLBP, EIF2AK1, UBE2L3, EXOC5, ZBTB18, SERF2, AARS1, SSBP3, IFRD1, COX5A, FDFT1, OAZ1, SNF8, CAPZB, TIMM8B, EIF2S2, JAM3, HNRNPU, IGDCC3, GREB1L, XBP1, WDR1, MUC12, STIP1, SSBP4, H1-4, DHRS3, EIF5A, TALDO1, WNT7B, DYNLL1, RHOQ, PLPPR5, H3-3A, TOMM34, CD99, SYT11, LRRTM2, MN1, ANKRD11, RNF11, PKNOX1, VEGFA, ATP2C1, PPP1R15A, SIAH2, FBLL1, RGS2, GINS2, SLC1A5, CDKN1C, GNG5, CBS, GLO1, CHD3, ASNS, MT-ND4L, GTF2A2, UBE2H, PPID, NXN, TMEM131L, DHCR24, ANKRD6, DDX39B, CLDN12, ASCL2, SLC38A1, DGKE, RBMX, MRPL20, ZCCHC2, MRPL23, SETD5, JUND, UQCR10, RAVER2, PLOD1, GNG3, BAG3, PBX3, SPSB4, HNRNPA2B1, ERC1, MXD1, PHPT1, GPT2, ATF4, SH3RF3, PLOD3, SMARCA5, TMEM98, INSIG1, CCDC71L, HSPA1A, PPFIA3, SPATS2L, SPRED2, ITGB1, SSTR2, MT-ND3, SRP14, ALDH2, CNTFR, SLC25A3, MARCKS, ZNF516, HSPB1, ADH5, APP, ZNF462, CCT6A, DHCR7, NHP2, USP30, RPL31, STX6, C1QTNF7, RANGAP1, SRP9, SNRPC, TXNDC17, MVD, FXR1, NES, RPS10, CCT2, CEBPB, SPP1, EPHB1, RBAK-RBAKDN, FBXL14, ATPSCKMT, H1-2, C17orf67, SESN2, ERH, PAX7, CCL2, CARS1, CD81, PTOV1, SQLE, NUDT9, RND2, ULBP1, BZW1, AHSA1, ZFAND6, ENO1, ATF3, EIF2AK2, RPL26L1, PLEKHG4B, EIF1, CAP2, UBC, H1-0, WARS1, TENM4, CXXC5, SORCS1, STMN1, STMN4, IARS1, THRAP3, LRIF1, CCT3, ARF5, ATP5PF, HSPA4, SH2D3C, XRCC5, ARL6IP5, TAOK3, NUDC, HSP90AB1, ZMIZ1, MTHFD2, LAMTOR4, TMED5, RPRML, S100A11, XPOT, SNX3, ATXN2L, NAA16, UBE2D3, NIN, SOD1, FAM149A, PACS1, ACTB, HSPA5, AZIN1, SKIL, HMGN2, HERC4, PSAT1, NME1, LDLR, UBE2B, RHBDD3, PRDX2, CLK1, RUFY3, EFCAB7, CREB3L2, SOX6, SNRPD3, VDAC2, DPYSL2, ARHGAP9, DEDD2, FKBP2, NKAIN3, SLC1A4, ZMAT2, N4BP2L2, HMGB3, AKAP19, NUMBL, NDUFAB1, MRPL51, NDUFB10, JUN, ID2, RYR3, TIMM13, GRIA4, SCD, NXT2, EIF4G2, ACAT2, LRIG1, STAG2, MAPK10, HSPA1B, PPA1, KIF5C, GLRX5, GPBP1, SLC2A13, SRGAP3, ZNF608, DPYSL3, NEDD8, DBI, PTMA, HMGCS1, PRDX1, TSACC, COA4, NUFIP2, ACOT7, FDPS, AKR1A1, MT-ND1, CLU, MDH2, MRPS6, SERINC5, BANF1, HES4, DUSP8, MAGI3, PIK3R3, ILF2, A2M, SETBP1, CREB5, CHORDC1, SRRM4, SERP1, YARS1, NPM1, MRPL18, SACK1D, PMEPA1, LSM4, MAPRE2, JMJD6, NARS1, PPP2CB, ST3GAL6, TSPYL4, PLXNA2, TENM2, KCNT2, SELENOH, UBE2I, LRFN4, ARL4C, ELOVL2, CYYR1, CLDN5, PGK1, TRAPPC4, ME2, EGR1, BTG1, FASN, SRSF10, PTGES3, RAPH1, TMSB15A, CCT4, MDK, TMSB4X, DSEL, KTN1, C19orf53, RCN2, MYL6, H2AZ2, MAD2L1, ZNF473, SREBF1, ATP6V1G1, HMGN3, NR2F1, MBOAT2, PCBD1, PHACTR2, ATRNL1, ZEB1, SF3B6, AP2M1, MT-ATP6, PSMD14, BTG2, THRB, EID1, DNAJB4, AURKAIP1, SSBP1, DDIT4, APTX, RGS8, DNAJB1, MIF, P4HA2, LZTS1, MT-CO3, LMO1, JDP2, DAD1, SQSTM1, DDX46, GNAI2, SNRPB, ANAPC11, UPF3A, HERPUD1, GIPC2, NUCLEOLIN, RBM23, NOP56, UBR1, BRD2, H3-3B, PI4K2B, HSP90AA1, CYP51A1, SUGT1, CCND1, ACSL3, CROCC, HSPA4L, MTCL1, SC5D, IQSEC1, ARHGAP23, ME1, FKBP4, DBN1, MARCKSL1, FAM219A, YWHAG, TXNIP, SHMT2, RSRC2, CLVS1, LRRC17, RRP1B, TENT4B, ACTG1, FRMD4A, MAP2, RPL36A, NDUFS5, DNAJA1, SLC38A2, IDI1, DIRAS2, COXFA4, RIMS2, MYCL, HES6, UCHL1, TET3, CSRP2, SERBP1, PPP1R14B, CHAC1, PSMD9, CTXN1, CKS2, SORBS1, NSDHL, P4HA1, CNIH2, ZCCHC17, MYCN, GADD45A, POMP, TSG101, PRAG1, MAN1C1, SAMD4B, UFL1, MRPL14, TCP1, CDKN1A, ST13, CHIC2, DNAJB5, COL5A1, CDC42BPA, PCDH18, DDIT3, COX5B, PAK3, LMO4, RBPJ, TPD52, HOXB2, RAN, CEBPG, PPDPF, NR2F2, HNRNPM, ATP6V0A1, RAB39A, TIMM44, MT-CYB, DLL3, MMP16, NCOA7, TLE4, ZNF83, TRIB3, FGFBP3
